Gene lists read by software from the paper's tables and supplementary files (Rummagene). Names were converted to human gene symbols, whatever the organism studied; row order is not kept.

Genes (456): ABCA1, ABCA8, ABLIM2, ACADS, ACSF2, ACYP2, ADCY8, ADNP, ADPRH, AKTIP, ALDOC, ALKBH2, AMDHD2, AMPH, AMT, ANKRD13D, APOL2, ARHGAP25, ARHGAP36, ARID2, ARL6IP4, ATAD2, ATF7IP, ATP1B1, ATP5IF1, ATRX, AUH, B2M, B4GAT1, BAIAP2, BAZ1A, BAZ1B, BBS5, BCAT1, BCL9L, BCOR, BDH1, BIN1, BRD3, BRPF3, C1orf50, C8orf33, CADM3, CALB2, CAMK2A, CAMSAP3, CBS, CC2D1B, CD209, CD38, CD44, CD99L2, CDC42, CDK19, CDK6, CEBPZ, CENPV, CHD3, CHML, CHRNA3, CIAO2A, CLIC2, CMA1, CMSS1, CNBP, CNP, CNTN1, CORO2A, CORO2B, COX5A, CPA3, CPNE7, CPXM1, CRYAB, CRYZ, CSTA, CXXC1, CYP27A1, DAAM1, DBR1, DCAF13, DDB2, DDR2, DDX10, DDX18, DDX21, DDX31, DDX47, DDX49, DDX54, DHRS1, DIRAS1, DLG4, DMD, DNAAF9, DNAJA4, DNAJB4, DNMT1, DOCK3, DPP7, DTNA, DTYMK, DUS3L, DUSP3, DYNC1I1, EARS2, EGFLAM, EHMT1, EHMT2, ELAVL2, ELF2, EML2, ENO3, EPDR1, ERC2, ESF1, EXO1, EXOSC4, EXOSC5, EXOSC9, FABP3, FAIM2, FAM76B, FAT4, FBXO2, FGD1, FGL2, FKBP10, FMNL1, FTH1, GALM, GATA2, GATA3, GFRA2, GGT1, GLCCI1, GLDC, GNG8, GNL3, GNL3L, GOLIM4, GPN2, GPRIN3, GRIP1, GTPBP4, H1-5, HAUS3, HBG2, HCK, HEATR1, HELLS, HK2, HLA-DQB1, HLA-DRB1, HLTF, HMGB3, HNRNPAB, HSD17B8, HSDL2, HSPA12A, HTATIP2, HYI, ICA1L, IGF2BP1, IGF2BP3, IGFBP2, IMP4, IRF2BP2, ISLR2, ITGA3, ITGA7, ITGAX, ITGB4, ITM2B, ITSN2, IVNS1ABP, JAKMIP1, KCTD15, KDM1A, KDM2B, KDM3B, KDM6A, KIAA0513, KIF11, KIF15, KIF22, KIF26B, KIF4A, KLHL13, KMT2A, LACTB, LAMB2, LAS1L, LDB3, LHPP, LIG1, LIG3, LIPE, LSM14B, MAD2L1, MAGEA1, MAGEA10, MAGEA4, MAGEA9, MAP1A, MAP2K1, MAP2K6, MAPRE3, MCM2, MCM3, MCM4, MCM5, MCM6, MCM7, MDN1, MEX3A, MGAT5, MKI67, MOCS1, MOCS2, MORC2, MORF4L2, MPHOSPH8, MPP2, MPZ, MSANTD2, MSI1, MTHFD1L, MVK, MXRA7, MYEF2, NASP, NCAM1, NCAN, NCAPD2, NCAPD3, NCAPG, NCAPG2, NFXL1, NHP2, NIFK, NKRF, NOC4L, NOL10, NOL11, NOL4L, NOL6, NOL9, NOP14, NPC2, NPEPL1, NR3C1, NRCAM, NRIP2, NRXN2, NSD2, NSD3, NSUN6, NT5DC3, NTMT1, NUDT10, NXN, OSBPL3, PAGE5, PARS2, PBK, PBXIP1, PCDH17, PCNA, PCYT2, PDE5A, PEA15, PEAK1, PHF2, PHF21A, PHF23, PHF6, PHF8, PHGDH, PHOX2A, PHOX2B, PITPNM1, PLCD1, PLOD2, PLPPR3, PM20D2, PMS1, POGLUT2, POLD1, POLDIP3, POLR1B, POLR1E, POLR3D, PPIG, PPIP5K1, PRCC, PRIM2, PROC, PRPF4, PRPH, PRR14L, PRRT2, PRSS12, PSAT1, PSD, PTPN13, PTPRA, PTPRN, PTRHD1, PTS, PUM3, PURA, PUS7, PVR, PYCR1, PYGM, RAB11FIP5, RAB3B, RAB3IP, RAD18, RAI1, RAP1GAP2, RBM10, RBM34, RBM6, RBMS1, RBPJ, RCOR2, RERE, RFC1, RIF1, RIOX1, RNF7, RPL22L1, RPL7L1, RPP40, RPS19BP1, RPS4Y1, RRM1, RRP1, RRP1B, RRP7A, RRP9, RSF1, RSL1D1, RSRC1, RYR2, S100A6, SAMD1, SASH1, SBSPON, SCG2, SCML2, SCN2A, SCN7A, SDSL, SEC61B, SETD1B, SETD2, SETMAR, SFN, SGIP1, SH3GL2, SH3GL3, SHPRH, SHROOM2, SIRT1, SLC27A2, SLC4A8, SLC8A1, SLC9A9, SLFN11, SLIT2, SMARCA2, SMARCAD1, SMARCC1, SMC2, SMC4, SNCB, SNCG, SNRPC, SNTA1, SNX15, SPIN1, SPOCK2, SPTBN4, ST3GAL6, STAG2, STMN3, STRBP, STS, SYNGR1, SYNM, SYT17, SYT4, SYT5, SYT7, TAF9, TAP1, TBX2, TEX10, TFAP2B, TFAP4, THOC6, THUMPD2, TNFAIP2, TPM1, TPPP3, TPX2, TRIM24, TRIM28, TRIM33, TRIP13, TRPV2, TRRAP, TSEN54, TSLIG1, TSPYL4, TSSC4, TTC9, TUBA4A, TUBB4A, TUSC3, UBASH3B, UBXN7, UGDH, UHRF1, UHRF2, UTP14A, UTP15, UTP20, UTP4, UTP6, VAMP3, VAT1, VAT1L, VKORC1, WBP2, WDR12, WDR3, WDR36, WDR43, WDR75, WIZ, XPO5, ZBTB21, ZCCHC3, ZFHX3, ZMAT4, ZMYM3, ZNF445, ZNF536, ZNF609, ZNF618, ZNF768, ZNF8
Column: 41467_2021_21247_MOESM8_ESM.xlsx-Tabelle1-Supplementary_Data_5_470_differentially_expressed_proteins_between_ALT-positive_and_ALT-negative_neuroblastomas
Caption: the other subgroups (nominal P ≤ 0.01; fold change ≥2; Fig. 4a, Supplementary Data **5**)  Supplementary Data 5

Paper: PMC7904810
